Source: Rummagene, which extracts columns of genes from supplementary tables. Genes are given as human symbols even where the study used another organism, and not in the table's order.

Genes (17): PTPN22, PTPN23, PTPN21, PTPN1, PTPN18, PTPN14, PTPN12, PTPN3, PTPN20, PTPN9, PTPN4, PTPN6, PTPN13, PTPN5, PTPN7, PTPN11, PTPN2
Column: 12935_2020_Article_1315.nxml--HGNC_ID_gene; 12935_2020_Article_1315.nxml--Approved_symbol; 12935_2020_Article_1315.nxml--Gene; 12935_2020_1315_MOESM1_ESM.xlsx-Table_S2-Table_S2_Association_of_PTPN_family_genes_expression_with_clinicopathological_parameters_of_ESCA; 12935_2020_1315_MOESM1_ESM.xlsx-Table_S3-Table_S3_Association_of_PTPN_family_genes_expression_with_clinicopathological_parameters_of_STAD; and 1 more
Caption: survival (OS) of ESCA in multivariate model (P = 0.038, adjusted HR = 1.982, 9**5**)  Prognostic role of PTPN family genes in CRCHR (95% CI)PTPN1PTPN2PTPN3PTPN4PTPN5PTPN6PTPN7PTPN9PTPN11PTPN12PTPN13PTPN14PTPN18PTPN20PTPN21PTPN22PTPN23

Genes (13): PTPN9, PTPN12, PTPN2, PTPN14, PTPN20, PTPN11, PTPN1, PTPN5, PTPN3, BDP1, PTPN21, PTPN13, PTPN4
Column: 12935_2020_Article_1315.nxml--Synonym_s

Paper: PMC7291430
